Paper: PMC11300572 (part 1 of 3)
Gene lists read by software from the paper's tables and supplementary files (Rummagene). Names were converted to human gene symbols, whatever the organism studied; row order is not kept.

Column: 401_2024_2775_MOESM2_ESM.xlsx-DEGs_AsymAD-Target_name
Genes (812): AADAC, AAMP, AARSD1, ABAT, ABHD17C, ABHD2, ABR, ACADS, ACO2, ACSS2, ACTL7B, ACTR2, ACTRT3, ADCY2, ADRA1D, AGFG1, AGTRAP, AK5, AK7, AKAP11, AKAP12, AKT3, ALDOA, ALDOC, ALKBH5, ALMS1, ALPL, AMPH, ANK2, ANKS1B, AP2A1, AP2M1, AP2S1, AP3D1, APBB1IP, APOC1, APP, AQP4, ARAP1, ARF3, ARGLU1, ARHGEF9, ARL2BP, ARL6IP5, ARLN, ASAH1, ASCC1, ASPH, ATF4, ATP1A3, ATP1B1, ATP1B2, ATP1B3, ATP2A2, ATP2B1, ATP2B2, ATP2C1, ATP5F1A, ATP5F1B, ATP5IF1, ATP5MC2, ATP5MJ, ATP5MK, ATP5PF, ATP6V0C, ATP6V0D1, ATP6V1B2, ATP6V1E1, ATP6V1F, ATP8A1, ATP9A, ATRNL1, ATXN10, AZIN1, B4GAT1, BAALC, BBOF1, BCL7B, BEND6, BEX1, BEX3, BMERB1, BMX, BPIFB1, BRD9, C12orf57, C1QA, C3, C3orf70, CA11, CABP1, CACNG7, CADM2, CADPS2, CALM1, CALM2, CALM3, CALR, CAMK2D, CAMK2N1, CAND1, CAP1, CAP2, CAPNS1, CAPRIN1, CCDC71L, CCDC78, CCN6, CCNI, CD47, CD48, CD59, CD74, CD79A, CD81, CDC23, CDC37, CDH3, CDK18, CDKN2D, CEND1, CEP41, CEP70, CERS6, CFAP161, CFL1, CHCHD6, CHD1, CHGA, CHM, CHN1, CHP1, CHRM5, CHRNA4, CLDN4, CLEC16A, CLIC3, CLIP3, CLSTN2, CLSTN3, CLTC, CLU, CNIH1, CNOT7, COBL, COL17A1, COMMD2, COX17, COX6A1, COX6B1, COX6C, COX7A2, COX8A, COXFA4, CPE, CPLX2, CPNE4, CRYAB, CRYBG1, CSPG4, CST3, CSTL1, CTBP1, CTNNB1, CTSD, CUTA, CXorf49, CYB5A, CYBA, CYFIP2, CYP19A1, DCAF6, DCLK2, DCTN5, DDB2, DDOST, DDX17, DEGS1, DGKK, DGKZ, DIRAS2, DKK3, DLC1, DLEC1, DLG2, DLG4, DLGAP1, DMRTC1B, DMTN, DNAJA1, DNAJA2, DNAJB4, DNAJC5, DNM1, DPP8, DPYS, DPYSL2, DQX1, DSTN, DSTYK, DTNB, DYNC1I1, DYNLL2, DYNLT3, E2F5, ECD, EEF1B2, EEF1G, EGFLAM, EHD3, EID1, EIF1, EIF1AY, EIF2AK1, EIF3C, EIF3I, EIF4A2, EIF4G2, EIF5, EIF5A, ELK3, ELP2, ENC1, ENO2, ENSA, EPDR1, EPHB6, EPHX4, ERMN, EVI5, EVL, FAIM2, FAM131B, FAM167B, FAM174A, FAM187B, FAM209B, FAM219B, FAM8A1, FAU, FBXO7, FBXW7, FCER1A, FEZ1, FGD3, FGF2, FGFR1OP2, FKBP1A, FKBP8, FKBP9, FSCN1, FTH1, FUT4, FXR1, FXYD6, G3BP2, GAB1, GABARAPL1, GABARAPL2, GABBR1, GABRA1, GABRA2, GAP43, GATAD2B, GATM, GCG, GDA, GDI2, GFAP, GLB1L, GLRA3, GLS, GLUD1, GLUL, GNAI1, GNAQ, GNAS, GNB1, GNG2, GNL1, GNL2, GOLGA1, GOLGA4, GOT1, GPC6, GPI, GPM6A, GPR173, GPR174, GPR78, GPX4, GRIA2, GRIA3, GRID2IP, GSK3A, GYPC, H2AC19, H2BK1, HCN1, HELT, HID1, HINT1, HIPK3, HIVEP1, HLA-B, HMG20A, HMGCS1, HMGCS2, HMOX2, HNRNPA2B1, HNRNPD, HNRNPDL, HPCAL1, HSBP1, HSF1, HSP90AA1, HSP90AB1, HSPA1B, HSPA4, HSPA8, HSPB1, HTR1A, HTRA2, HYAL4, IARS2, IDH2, IDNK, IFI6, IFIH1, IFIT5, IFNB1, IGFL1, IGSF22, IL20RA, ING5, IRGQ, ISCU, ITM2B, ITM2C, KANK2, KCMF1, KDELR1, KEAP1, KGD4, KHDRBS3, KIDINS220, KIF1B, KIF3B, KIF3C, KIF5A, KIF5C, KLC1, KLF5, KLHDC3, KLHL11, KLHL25, KMT2E, KPRP, KRABD5, KRTAP19-2, LACTB2, LARP1, LATS2, LDHA, LDHAL6A, LDHB, LDOC1, LHFPL5, LIPI, LMBRD1, LMO4, LORICRIN, LPCAT4, LRRC28, LRRTM3, LSM8, LSR, LSS, LURAP1, LY9, LYST, MACF1, MAGEB2, MAGEF1, MAK, MAN1A1, MAOB, MAP1B, MAP2, MAP7D2, MAPK3, MAPRE2, MAPT, MARCHF6, MATR3, MDH1, MECOM, MED12, MEF2C, MEGF9, METAP1, MICALL2, MLF2, MMP9, MMUT, MOB1A, MORF4L1, MPC1, MPHOSPH8, MPND, MPRIP, MRFAP1, MRPS25, MS4A7, MT3, MTCH1, MTCL1, MUC5AC, MVP, MYL6, NAMPT, NAP1L1, NAP1L3, NARS1, NBDY, NCALD, NCAM1, NCOA7, NDRG3, NDUFA13, NDUFA5, NDUFA9, NDUFAB1, NDUFB8, NDUFS5, NDUFS6, NEBL, NEDD8, NEFH, NEFL, NEFM, NEIL1, NENF, NFE2L2, NGEF, NIT2, NME8, NMUR1, NOP53, NPB, NPDC1, NRGN, NRSN1, NRXN1, NSF, NUCLEOLIN, NUDT3, NUTF2, NXPH1, OAT, OAZ2, OPCML, OPN1SW, OPTN, OR2J1, OR4C46, OR4K17, OR4N4, OR52K2, OR52N1, OSBPL1A, OSBPL7, OXA1L, OXR1, P4HB, PABPN1, PACSIN1, PAFAH1B1, PAPPA, PCSK1N, PCYOX1, PDE3A, PDXK, PEA15, PEBP1, PEX5L, PFKFB1, PFN2, PGAM4, PGBD1, PGK1, PHF13, PHF5A, PHLDA2, PHYHIP, PHYHIPL, PI4KA, PIANP, PIK3R1, PIP4K2C, PJVK, PKM, PKP2, PLAAT5, PLCB2, PLCL2, PLEKHB2, PLLP, PLP1, PLXNB1, PMP2, PMPCB, PNMA1, PNMA2, POLI, PPDPF, PPFIA2, PPIA, PPIL4, PPM1F, PPM1K, PPP1CB, PPP2R2A, PPP3R1, PPP4C, PPT2, PRDX2, PRDX5, PREPL, PRKAR1A, PRKAR1B, PRKCB, PRKCZ, PRNP, PRR13, PRRC2B, PRXL2C, PSMD11, PSMD4, PTGDS, PTP4A3, PTPN14, PTPRT, PTX3, PUM1, PXMP2, PYGO2, QDPR, QTRT2, RAB11FIP3, RAB3A, RAB3IL1, RACGAP1, RAD17, RALGAPB, RAN, RANBP1, RANBP3, RAPGEF4, RARB, RBM39, RBP4, RCAN2, RCBTB1, REPS2, RFPL4AL1, RFTN2, RGS11, RGS2, RGS20, RGS4, RHAG, RHOB, RIMS3, RNASEH2B, RNF181, RNF214, RNF38, RNFT2, RNMT, RPL13, RPL14, RPL22, RPL24, RPL27, RPL34, RPL35A, RPL36, RPL37, RPL37A, RPL38, RPL4, RPL41, RPL8, RPLP0, RPLP1, RPS12, RPS13, RPS14, RPS15, RPS18, RPS20, RPS21, RPS25, RPS27A, RPS28, RPS3, RPS3A, RPS4X, RPS4Y1, RPS6, RPS8, RRAGA, RRAGD, RSL24D1, RTL10, RTL8C, RTN1, RTN3, RTN4, RUNDC3A, S100A4, SAAL1, SAE1, SARAF, SAT1, SCD5, SCG3, SCN3A, SDC2, SEC63, SELENOW, SENP5, SEPTIN3, SEPTIN5, SERINC1, SERPINA4, SEZ6L, SFT2D1, SFXN1, SH2D1B, SH3GLB2, SIGLEC15, SIGLEC8, SINHCAF, SIRPA, SIRT3, SLC10A3, SLC16A8, SLC1A2, SLC22A3, SLC24A2, SLC25A29, SLC30A9, SLC35G1, SLC37A4, SLC39A10, SLC39A14, SMAD1, SMARCD3, SNAP25, SNAPC1, SNCA, SNCB, SNCG, SNRPN, SNURF, SNX16, SORL1, SPARCL1, SPINK1, SPINT2, SPOCK1, SPOCK3, SPRYD3, SPTAN1, SQSTM1, SRP14, SRSF5, SRSF9, SSB, ST3GAL5, STAT2, STK39, STMN1, STMN2, STMN3, STUB1, STX1B, STX3, STX7, STXBP1, STXBP5, SULT4A1, SURF2, SV2B, SWAP70, SYN2, SYNPR, SYP, SYT1, SYT11, SYT4, TACC1, TACO1, TAF1D, TALDO1, TANGO6, TBC1D9B, TBCA, TBCB, TBCC, TCEAL1, TCEANC, TCN1, TEDC2, TENM3, TERF2IP, TFE3, TGOLN2, THNSL1, THY1, TICAM2, TIMM10, TIMM8A, TLE5, TLR5, TMEM184B, TMEM59L, TMOD2, TMSB10, TMSB4X, TMX4, TNFRSF21, TNPO2, TOMM6, TOMM7, TPGS2, TPM3, TPR, TPRG1L, TRAPPC2L, TRNT1, TRPC1, TSPAN4, TSPAN7, TSPO2, TSPYL1, TSPYL4, TTC3, TTC5, TTLL7, TUBA1C, TUBB2A, TUBB4A, TUBB4B, TUBD1, UBA1, UBA52, UBAP2L, UBE2H, UBE2V2, UBP1, UBQLN1, UCHL1, UFM1, UGT3A1, UPK3B, UQCC1, UQCRB, UQCRC1, UQCRHL, UROS, USP22, USP46, UTS2B, VAMP1, VAMP2, VDAC1, VDAC2, VPS13D, VPS35, VPS37D, VPS45, VSIG8, VSNL1, WBP2, WDR18, WDR24, WDR47, WDR77, XRCC5, YPEL4, YWHAE, YWHAG, YWHAH, YWHAQ, YWHAZ, ZBTB8B, ZC3H13, ZDHHC11, ZDHHC20, ZFP36, ZFYVE16, ZMAT2, ZMPSTE24, ZNF354C, ZNF410, ZNF428, ZNF483, ZNF547, ZSCAN18

Column: 401_2024_2775_MOESM2_ESM.xlsx-DEGs_AD-Target_name
Genes (977): A4GNT, ABCC11, ABCC8, ABHD1, ACADL, ACOX2, ACOXL, ACRV1, ACSM3, ACTRT2, ADAMTS3, ADCY10, ADCY4, ADGB, ADGRG1, ADGRG6, ADGRL4, ADPGK, AEBP2, AGL, AKR1B15, AKR1C1, AKR1D1, AKR7A2, ALDH16A1, ALDH1A3, ALDH3B2, ALDOB, ALG3, AMZ1, ANGPTL4, ANKLE1, ANKRD20A1, ANKRD29, ANKRD40CL, ANKS4B, ANXA2, AP5S1, APOBEC3B, APOBEC4, ARHGAP18, ARL9, ARMCX2, ARPC1B, ARRDC2, ARSB, ARTN, ASTN1, ATM, ATP2C2, ATP4A, ATP5MG, ATP6V0B, ATP6V0D2, ATPAF2, AXDND1, AXL, AZGP1, B4GALT4, BCDIN3D, BCL3, BDNF, BFSP2, BHLHA9, BHMT2, BLOC1S1, BMP1, BMP8B, BNIP5, BPIFA3, BTG4, BTK, BTN3A2, C16orf90, C16orf96, C2CD4A, C2orf68, C3orf52, C4BPB, C5orf52, C9orf57, CA12, CABIN1, CACNA1G, CACNG2, CAGE1, CALD1, CALHM3, CALHM4, CAMK1G, CANT1, CAPN9, CAPRIN2, CAPS2, CARD18, CATIP, CATSPER2, CATSPERT, CBARP, CBLL2, CCDC125, CCDC13, CCDC141, CCDC144A, CCDC160, CCDC180, CCDC34, CCIN, CCL20, CCL24, CCL26, CCL4L1, CCL4L2, CCNA2, CCND3, CCNE2, CCNP, CCRL2, CD200R1L, CD207, CD300A, CD37, CD7, CDC42EP1, CDC7, CDH15, CDH24, CEACAM7, CEMIP2, CENPF, CENPO, CEP152, CFAP45, CFAP90, CFHR3, CGB2, CGN, CHD5, CHMP2B, CHPF2, CHRNA3, CHST4, CIMIP2A, CIPC, CISD2, CLDN15, CLDN19, CLDN23, CLDN5, CLEC18B, CLEC1B, CLEC4C, CLEC4M, CMC1, CMKLR2, CMPK1, CMTM8, CNTFR, COG4, COL10A1, COL1A2, COL9A1, COMTD1, COPS7B, COQ7, CORIN, COXFA4L3, CPA6, CPNE6, CPT1B, CRACDL, CRLF1, CRLS1, CROCC2, CRYGC, CSF3, CSH2, CSHL1, CT47B1, CTH, CTNS, CTR9, CUL4A, CWC15, CX3CR1, CXCL12, CYP11A1, CYP1A2, CYP27C1, CYP2R1, CYP2W1, CYS1, DCAF16, DCLRE1C, DDX19A, DEFB128, DEGS2, DENND10, DENND4B, DEPDC1, DIAPH2, DIO3, DIP2B, DISP3, DLK2, DLX1, DNAH1, DNAH12, DNAH7, DNAJC5B, DOK1, DOK2, DRC3, DRD3, DSC3, DTYMK, DUS2, DUS3L, DYDC1, DYRK4, EBF4, ECT2L, EEF2KMT, EFNB1, EGR1, EGR4, EIF5AL1, ELMO3, EMILIN3, ENPP6, ENTR1, EPN3, EPS8, EQTN, ERAL1, ERBB4, ERFE, ERLIN2, ESYT3, ETV5, ETV6, EVX1, EXOC4, EXOSC6, EXT2, EYA2, F2R, FABP3, FAIM, FAM117B, FAM133B, FAM163B, FAM186B, FAM227B, FAM76A, FAM90A26, FANCB, FANCL, FAR2, FBLIM1, FBXO3, FBXO30, FBXO48, FBXW10, FCF1, FCHSD1, FCMR, FCRLB, FCSK, FEM1A, FERMT1, FEZF1, FFAR1, FFAR3, FGFBP1, FGR, FICD, FLNB, FLT4, FLVCR2, FMO4, FMR1, FOSB, FOXD1, FOXD4L5, FOXI2, FOXL2, FOXN2, FRG1, FRMD8, FTMT, FUOM, FZD7, GABRA6, GADD45A, GAGE10, GALNT12, GALNT2, GAPDHS, GAS2L2, GDF10, GFI1, GGT1, GGTLC1, GGTLC2, GH1, GHSR, GINS1, GJD3, GK, GLI1, GLIPR1L2, GNMT, GOLGA6L6, GOLGA8F, GPATCH1, GPC2, GPHA2, GPN2, GPR15, GPR179, GPR20, GPR62, GRAMD1B, GRHPR, GRID2, GRK7, GSTCD, GUCY1A1, GUCY2D, GZMA, GZMH, GZMM, H1-1, H2AC15, H2AJ, H2AP, H2BC26, H3-4, H3C13, HAPLN3, HARBI1, HBZ, HCK, HEPN1, HGD, HGFAC, HHLA1, HLA-DQA1, HLA-F, HMCN2, HMGCL, HOATZ, HOMER3, HOXA5, HOXA9, HOXB2, HOXB4, HOXD11, HOXD4, HOXD8, HOXD9, HSD17B6, HSD3B1, HTR1D, HTR5A, ID3, IFI35, IFNA4, IFT22, IGF2, IGLL5, IGSF1, IGSF9B, IL17D, IL17RA, IL18, IL27, IL36R, INSL4, IQCC, IQCE, IRF1, IRGC, ISG20L2, ISL2, ITIH6, IVD, JAK2, KBTBD12, KBTBD3, KCNH2, KCNH6, KCNJ13, KCNJ14, KCNJ5, KCNJ9, KCNV2, KCP, KCTD19, KDM5B, KDM5D, KIF11, KIF12, KIF20A, KIF24, KIF4A, KIF9, KIR2DS2, KLC4, KLF1, KLF15, KLHL33, KLRC4, KRIT1, KRT20, KRT28, KRT4, KRT72, KRT75, KRT76, KRT8, KRT81, KRTAP10-7, KRTAP2-1, KRTAP4-1, KRTAP4-3, KRTAP5-3, KRTAP5-8, KRTAP6-1, LAIR1, LAMA2, LAMB2, LAMB3, LBX1, LBX2, LCMT2, LDLRAD2, LEFTY1, LEPR, LEUTX, LILRA4, LIMA1, LMAN2, LMF1, LMNA, LMO1, LNP1, LNX2, LOXL1, LOXL2, LPIN3, LRCOL1, LRGUK, LRRC10B, LRRC25, LRRIQ1, LRWD1, LSG1, LSMEM1, LY6K, LYPD8, MACF1, MACROD1, MAGEB1, MAGEB16, MAGEB17, MAGEB3, MAGEB5, MAGEB6, MAOA, MAPDA, MAPK12, MAPK15, MAPK7, MAPKBP1, MC1R, MC2R, MC4R, MCEMP1, MDK, MED14, MEI4, MEN1, METTL27, METTL3, MEX3B, MICAL2, MICALL1, MIIP, MIOS, MISP, MKI67, MLPH, MLXIP, MMEL1, MMP10, MMP12, MMP19, MPL, MPLKIP, MPO, MPPED2, MRC2, MRM3, MROH9, MRRF, MS4A2, MS4A8, MSH2, MSL3, MT1F, MTARC1, MTFP1, MTLN, MTSS1, MUC7, MUC8, MVB12B, MXRA5, MYBPC1, MYH3, MYO5B, MYOC, MZT2B, NACA2, NACC1, NBPF15, NBPF26, NCCRP1, NCK2, NCOR2, NCR1, NEK6, NEK8, NFAM1, NFATC4, NFE2L3, NHLRC2, NIPA2, NKRF, NLRP3, NLRP4, NMNAT1, NNMT, NOD1, NONO, NOTCH3, NOTUM, NPAT, NPPA, NPR3, NRDE2, NUDT14, NUDT19, NUP205, NUP210, OCLN, ODF2L, OGFOD2, OGFOD3, OGN, OLFM2, OLFML3, OR10A3, OR10P1, OR11H1, OR14J1, OR1C1, OR2A12, OR2T5, OR2T8, OR4D11, OR4X1, OR51A2, OR51G1, OR52E8, OR5A2, OR5AK2, OR5AS1, OR5B3, OR5H15, OR5J2, OR6C1, ORMDL2, OSBPL9, OSM, OSTC, OTOP2, PAPOLB, PARD3, PBK, PBOV1, PCDH8, PCYT1B, PDCL3, PDE7B, PDE8B, PDGFA, PDIA5, PDK1, PENK, PEX2, PEX3, PF4, PGBD4, PGCKA1, PGLYRP1, PHACTR4, PIBF1, PIGO, PIK3IP1, PIM3, PITX1, PKN1, PLA2G4C, PLAU, PLCD3, PLCXD3, PLEKHN1, PLET1, PLGRKT, PLN, PLPP7, PLXNA4, PLXNB2, PLXNB3, PLXND1, PMM2, POF1B, POLR1B, POLR2G, POLR2J3, POLR3F, POLR3GL, POMT1, POMZP3, POU2AF3, POU2F1, POU4F1, POU4F3, PPIP5K2, PPP1R17, PPP1R21, PPP1R35, PPP1R3A, PPP4R2, PRAC2, PRDM15, PRELID2, PREP, PRH2, PRKCH, PRMT7, PRPSAP2, PRRT1B, PRSS2, PRUNE1, PSCA, PSG1, PSG9, PSMB9, PSME1, PSTK, PSTPIP2, PTBP3, PTDSS2, PTGES3L, PTPN7, PTTG1, PWWP3B, PYGO1, PZP, QNG1, RAB43, RABIF, RALGAPA2, RASA4, RAVER2, RBM25, RCVRN, REM1, REN, RFPL3, RFX2, RFXANK, RGCC, RGL2, RHBDL1, RHOJ, RIPOR2, RIT1, RLIG1, RMP64, RNASE8, RNF126, RNF17, RNF182, RNF34, RNF39, ROS1, RP1L1, RPS6KA5, RPS6KB2, RPS6KC1, RRP1B, RSPO3, RSPRY1, RTL4, RTL9, RYK, SACK1F, SARS2, SCAMP3, SCCPDH, SCFD1, SCGB1D2, SCGB3A2, SCIMP, SCML1, SCML2, SCP2D1, SCRT1, SCX, SDS, SELENOV, SEMA4C, SEPHS2, SEPTIN9, SERPINA11, SERPINA2, SERPINA6, SERPINB1, SETD2, SF3B4, SH2D2A, SH3BP1, SHISAL2B, SHLD1, SIDT1, SIPA1L1, SIRT5, SIRT6, SKIC3, SLBP, SLC12A7, SLC13A1, SLC13A2, SLC13A3, SLC13A4, SLC13A5, SLC17A2, SLC17A3, SLC22A23, SLC24A3, SLC27A2, SLC28A2, SLC30A1, SLC30A8, SLC35B3, SLC37A1, SLC38A6, SLC38A7, SLC6A12, SLCO1C1, SLITRK2, SMCO2, SMIM15, SMIM33, SMIM9, SMTNL2, SNCAIP, SNTG2, SNUPN, SOCS6, SORCS3, SOX10, SOX14, SOX17, SOX3, SP9, SPACDR, SPANXA1, SPANXC, SPATA6L, SPEF2, SPEM1, SPEM2, SPEM3, SPESP1, SPIB, SPIC, SPINK4, SPINT1, SPMAP1, SPRR1B, SPTLC3, ST3GAL2, ST6GALNAC3, STK26, STK3, STK33, STK38, STRC, STX18, STXBP2, SUCNR1, SULT2B1, SUSD2, SVOPL, SYCE1, SYS1, TAMM41, TANGO2, TAOK2, TAP2, TAPBP, TAS2R38, TAS2R5, TAS2R60, TBC1D2, TBC1D20, TBC1D22B, TBX15, TBX22, TCIM, TDRKH, TECTA, TEK, TERB2, TGFB1I1, TGM4, THSD7A, TINCR, TINF2, TJAP1, TKTL2, TLL2, TLN1, TMA16, TMEM102, TMEM169, TMEM204, TMEM222, TMEM229A, TMEM234, TMEM236, TMEM242, TMEM278, TMEM38B, TMEM62, TMPRSS11B, TMT1A, TMUB2, TNFSF13B, TNN, TNS3, TONSL, TOR1AIP1, TP53BP1, TP53I11, TPD52L1, TPRX1, TRADD, TRAF3IP2, TRAF6, TRAT1, TRHDE, TRIB1, TRIB3, TRIM27, TRIM62, TRIM64B, TRIM7, TRMT10A, TRPV3, TRPV5, TSBP1, TSGA10IP, TSHZ2, TSPAN11, TSPAN9, TSPYL6, TTC16, TTC22, TTLL9, TUBA3D, TUSC1, TVP23A, UBASH3A, UBE3D, UEVLD, UGT2A1, UGT2B15, UNC93B1, UPP2, UPRT, URAD, URM1, UROC1, USP17L15, USP17L17, USP18, UTF1, VCAM1, VMA12, VN1R4, VPS25, WDR19, WDR36, WDR38, WDR44, WDR49, WDR62, WEE2, WFDC3, WNT1, WT1, XAF1, XDH, YBX3, YIF1A, YJU2B, ZBED2, ZBP1, ZBTB10, ZDHHC15, ZFAT, ZFHX3, ZFP30, ZFR, ZG16B, ZHX1, ZIM3, ZMYM6, ZNF100, ZNF132, ZNF136, ZNF200, ZNF202, ZNF248, ZNF250, ZNF251, ZNF273, ZNF280B, ZNF284, ZNF286A, ZNF317, ZNF324B, ZNF343, ZNF362, ZNF367, ZNF382, ZNF385B, ZNF493, ZNF507, ZNF534, ZNF560, ZNF563, ZNF593, ZNF597, ZNF619, ZNF628, ZNF644, ZNF66, ZNF670, ZNF671, ZNF672, ZNF691, ZNF7, ZNF710, ZNF776, ZNF808, ZNF814, ZNF845, ZSCAN5B, ZSWIM1

Column: 401_2024_2775_MOESM2_ESM.xlsx-GWAS_and_AD_hits_comparisons-Common_genes_found_in_DEGs_AsymAD_Bellenguez_C_et_al_Nat_Genet_2022_54_4_412_436
Genes (54): ANKS1B, APP, ATP1A3, ATP1B1, ATP2A2, ATP2B2, ATP6V0D1, ATP6V1B2, ATP6V1E1, CLU, COX6B1, CYFIP2, CYP19A1, DLG2, DLG4, DNM1, ENC1, EPDR1, FBXW7, FGF2, GABARAPL1, GABRA1, GPC6, GPI, HSPB1, IDH2, MAP1B, MAP2, MAPK3, MEF2C, NDUFA13, NSF, OXR1, PNMA2, PREPL, RAB3A, RTN1, RTN3, RUNDC3A, S100A4, SCG3, SEPTIN5, SIGLEC8, SLC1A2, SNCA, SORL1, STX1B, SULT4A1, SV2B, SYN2, SYP, SYT1, UQCRC1, VSNL1

Column: 401_2024_2775_MOESM2_ESM.xlsx-GWAS_and_AD_hits_comparisons-Common_genes_found_in_DEGs_AD_Bellenguez_C_et_al_Nat_Genet_2022_54_4_412_436
Genes (17): AKR1D1, ANXA2, BLOC1S1, COL1A2, DRC3, DYDC1, FAM117B, HLA-DQA1, MDK, MS4A2, NCK2, OLFML3, PLCD3, SCIMP, SLC22A23, SPTLC3, TAOK2
